Paper: PMC8047313
Source: Rummagene, which extracts columns of genes from supplementary tables. Genes are given as human symbols even where the study used another organism, and not in the table's order.

Column: fpsyg-12-636859.nxml--Item
Caption: analyses to test the reliability of the measurement model. The results are shown in **Table 2**  Reliability and validity analysis (N = 1511)CNPNNPCNCNNCSA1SA2SA3RP1RP2RP3MA1MA2MA3MA4MA5MA6MA7MA8
Genes (11): STAG3 STAG1 RP1 PNMA3 CNP PRKAR1A PNMA1 PNMA2 STAG2 PNMA6A RP2
